Gene lists read by software from the paper's tables and supplementary files (Rummagene). Names were converted to human gene symbols, whatever the organism studied; row order is not kept.

Genes (34): ACYP1 AGPAT1 APH1A ARF3 BANF1 BGN CAMK2N1 CAPNS1 CCL2 CCN1 CDKN2A DPY30 EIF4H GTF2A2 HDGF MIB2 MLF2 MRPL34 MT1X NBL1 NDST1 PDCD5 RAB43 RPL21 SF3B4 STRN4 SUMO2 TAF6 TCF3 TRMT112 UCP2 WASF2 ZNF219 ZNF395
Column: v1.xml-Table_1-Symbol

Genes (29): ADNP AFF2 ALKAL2 BACE1 BCL7A CDYL DPP4 FAF1 FBXO9 GATAD2A GSK3B HLX KCTD3 LDB1 LRRN1 MVD NMB NOTUM NR2F1 NRARP PITX1 PLOD3 PURG ROBO1 RTL5 SLC8A3 SPPL3 TMEM187 VASH1
Column: v1.xml-Table_2-Symbol

Paper: PMC3017228
